Paper: PMC7165217
Source: Rummagene, which extracts columns of genes from supplementary tables. Genes are given as human symbols even where the study used another organism, and not in the table's order.

Column: 13568_2020_Article_1007.nxml--PFGE_cluster
Caption: 80%, 3 clusters (C3, C8 and C10) containing 3 strains and 7 clusters (C1, C**2**)  The cluster of genetic similarity determined for tested strains at cut-off level of 80%C1C2C3C4C5C6C7C8C9C10
Genes (8): C4A, C5, C2, C7, C3, C12orf57, C6, C9
